Paper: PMC6795108
Source: Rummagene, which extracts columns of genes from supplementary tables. Genes are given as human symbols even where the study used another organism, and not in the table's order.

Column: fonc-09-00957.nxml--Gene
Caption: (cor.geneModuleMembership >0.8 and cor.geneTraitSignificance >0.2) in the brown module were selected as hub genes. **Table 1**  Hub genes in the module related to Fuhrman grade in co-expression and PPI networkACAT1SLC6A13DDAH1FXYD2EPHX2BBOX1LRP2GBA3DDCSLC5A10PDZK1ABHD6AGXT2GATMC11orf54ANK3CXCL14LGALS2APOMRBP5CLDN10MAP7FBXL16DEPDC7CRYL1EMX2OSLEPROTL1UPB1CLCN5WDR72
Genes (29): ABHD6, ACAT1, AGXT2, ANK3, APOM, BBOX1, BKGD, CLCN5, CLDN10, CRYL1, CXCL14, DDAH1, DDC, DEPDC7, EPHX2, FBXL16, FXYD2, GATM, GBA3, LEPROTL1, LGALS2, LRP2, MAP7, PDZK1, RBP5, SLC5A10, SLC6A13, UPB1, WDR72
